Paper: PMC13809707
Source: Rummagene, which extracts columns of genes from supplementary tables. Genes are given as human symbols even where the study used another organism, and not in the table's order.

Column: CAS-9999-0-s001.docx-5-Target_gene
Genes (52): RGSL1 HOOK3 REPS2 SPIB METTL2B GRM3 DSC3 LGALSL ALDH18A1 USP8 TMEM87B NAA25 INMT DDA1 SLC35E2B MIMS1 WDR26 GLUL SPIN1 CRELD1 CLN8 GJC1 SURF4 DMKN SLC41A2 PRPF40A AK4 UBAP1 MLEC CSDE1 FGF5 ISL1 TRIM66 LDHA FOXN2 ARHGAP35 FXN TMEM242 TNFSF4 TMEM245 APOBEC3D METTL2A GINS2 CSN1S1 L2HGDH GPR180 VPS41 CREB5 BCKDHB CCDC141 SNAPC3 SGTB
